Paper: PMC13534978
Source: Rummagene, which extracts columns of genes from supplementary tables. Genes are given as human symbols even where the study used another organism, and not in the table's order.

Column: FEBS-293-5340-s001.pdf-0-GSEA_protein_secretion
Genes (6): ABCA1 DNM1L GOLGA4 RAB14 SNX2 VAMP4

Column: FEBS-293-5340-s001.pdf-0-Unnamed_2
Genes (6): ARCN1 CLTA CXCL1 MAPK1 SCRN1 TMX1

Column: FEBS-293-5340-s001.pdf-0-Unnamed_3
Genes (10): ARF1 CLTC CXCL12 DOP1A GOSR2 MON2 SEC22B SOD1 TOM1L1 VAMP7

Column: FEBS-293-5340-s001.pdf-0-Unnamed_4
Genes (7): ANP32E COG2 CXCL6 NAPA RAB2A SEC24D TPD52

Column: FEBS-293-5340-s001.pdf-0-Unnamed_5
Genes (8): ANP32E ATP7A COPB1 CXCL8 NAPG RAB2A SEC31A TSG101

Column: FEBS-293-5340-s001.pdf-0-Unnamed_6
Genes (12): AP1G1 ATP7A COPB2 DAB2 DST ICA1 OCRL RAB5A SGMS1 SSPN TSPAN8 VPS45

Column: FEBS-293-5340-s001.pdf-0-Unnamed_7
Genes (9): AP1G1 ARFIP1 BET1 COPE DCN PAM RAB5A SH3GL2 USO1

Column: FEBS-293-5340-s001.pdf-0-Unnamed_9
Genes (7): AP2B1 BNIP3 EGFR IGF2R RAB9A STAM VPS4B

Column: FEBS-293-5340-s001.pdf-0-Unnamed_12
Genes (7): AP2S1 CAV2 ERGIC3 KIF1B RPS6KA3 STX12 YIPF6

Column: FEBS-293-5340-s001.pdf-0-Unnamed_15
Genes (7): AP3B1 CLCN3 GALC KRT18 SCAMP1 STX16 YKT6

Column: FEBS-293-5340-s001.pdf-38-ChEA3
Genes (10): AHR CEBPB ESRRB HOMER1 LEF1 LMO2 RBPJ SOX9 SRF TP53

Column: FEBS-293-5340-s001.pdf-38-Unnamed_0
Genes (11): ARNT CDX4 ETV4 FOXA2 LYL1 MAFF PRDM1 SNAI1 SPI1 STAT6 TP63

Column: FEBS-293-5340-s001.pdf-38-Unnamed_1
Genes (12): ASH2L DDIT3 FOS FOXO3 MEF2A RBPJ REST SNAI2 STAT3 TCF7 ZFX ZSCAN20

Column: FEBS-293-5340-s001.pdf-38-Unnamed_2
Genes (11): CEBPB FOXC1 GATA1 MEIS1 MYB RFX3 SALL4 TAL1 TCF3 TEAD3 ZNF44

Column: FEBS-293-5340-s001.pdf-38-Unnamed_3
Genes (10): CREB1 E2F2 GATA2 MITF RFX4 SMAD2 TCF4 TFAP4 USF2 ZSCAN29

Column: FEBS-293-5340-s001.pdf-38-Unnamed_5
Genes (8): EHF EP300 HNF4A LEF1 NR1H4 SMAD4 TET1 YY2

Column: FEBS-293-5340-s001.pdf-38-Unnamed_6
Genes (7): ERG KDM5B NR5A2 NUCKS1 SOX1 SOX2 ZBTB3

Column: FEBS-293-5340-s001.pdf-39-Gene_Symbol
Genes (11): ARF6 CD63 CD81 CD9 GAPDH RAB27A RAB4A RAB5A SMAD2 SMAD3 TSG101
